Paper: PMC12023965
Source: Rummagene, which extracts columns of genes from supplementary tables. Genes are given as human symbols even where the study used another organism, and not in the table's order.

Column: animals-15-01146.nxml-Table_1-Diagnosis
Genes (6): ALB, HYCC1, MAP3K14, PC, SERPINB3, STS

Column: animals-15-01146.nxml-Table_2-Diagnosis
Genes (7): ALB, BGLAP, HYCC1, PACC1, PC, SERPINB3, STS
